Paper: PMC7784864 (part 2 of 2)
Gene lists read by software from the paper's tables and supplementary files (Rummagene). Names were converted to human gene symbols, whatever the organism studied; row order is not kept.

Column: 41422_2020_378_MOESM14_ESM.xlsx-Human-Unnamed_1
Caption: hepatoblasts and maintained the same developmental progress in pseudotime along PC1 (Supplementary information, Fig. **S5**)  Supplementary information, Table S5
Genes (208): A1BG, A2M, AADAC, ABCA1, ABCA6, ABCC6, ACAA1, ACADSB, ACSL1, ACSL4, ACSM2B, ADH1A, AFM, AGXT, AGXT2, AHSP, AKR1C1, AKR1C3, ALAS2, ALDH6A1, ALDOB, ANG, ANGPTL3, ANGPTL8, APOC2, ARG1, ASPDH, ASS1, ATF5, AZGP1, BCHE, BHMT, BHMT2, BTG1, C1S, C2, C2orf72, C3, C4BPB, C5, C8B, CARHSP1, CD302, CDH1, CDO1, CFH, CFHR1, CFI, CHP1, CLCN5, CLDN1, CLDN14, COL2A1, COL5A2, CP, CPS1, CROT, CRYL1, CYP19A1, CYP3A5, CYP3A7, CYP4A11, CYP4A22, CYP4F3, CYP8B1, DDAH1, DHCR24, DHCR7, DIO1, DUSP9, ECM2, ENO3, EPHX1, ERRFI1, ESPN, F13B, F5, F7, FADS1, FADS2, FBXO2, FETUB, FGA, FGG, FGL1, FMO5, FN1, FUOM, FXYD1, FXYD2, G6PC1, GATM, GC, GLS2, GLYAT, GSN, GSTA1, GYPA, HABP2, HAL, HAO2, HBA1, HBA2, HBB, HBG1, HBG2, HGFAC, HJV, HMGCR, HMGCS1, HMGCS2, HPD, HPX, HRG, IDH1, IDI1, IGFBP1, IGFBP4, IGSF1, IL1RAP, IL6R, ITIH1, ITIH3, KLKB1, KNG1, LEAP2, LECT2, LEPR, LGR4, LRP1, MASP1, MASP2, MAT1A, MGST1, MLXIPL, MMAB, MSMO1, MST1, MT1A, MT1H, MT1M, MVD, NADK2, NDRG1, NR1H4, NR1I3, NREP, NUPR1, PAH, PANK1, PBLD, PEG10, PEG3, PLGLB1, PON1, PPP1R1C, PRAP1, PRG4, PTP4A1, RAPH1, RARRES2, RBP5, RCL1, RIDA, SAT1, SC5D, SCD, SCG5, SDC1, SERPINA11, SERPINC1, SERPIND1, SLC13A5, SLC17A4, SLC22A25, SLC22A7, SLC22A9, SLC2A2, SLC38A2, SLC38A4, SLC39A14, SLC51A, SLC7A2, SLCO1B1, SLCO1B3, SLCO2B1, SMLR1, SORD, SPP2, SQLE, ST6GAL1, SULT1E1, TAT, TCEAL8, TDO2, TFPI, TFR2, TM4SF5, TMEM123, TMEM176A, TMEM176B, TMEM230, TMT1A, TNFSF10, TTC39C, UGT2B10, UGT2B4, VCAM1

Column: 41422_2020_378_MOESM14_ESM.xlsx-Human-Unnamed_2
Caption: hepatoblasts and maintained the same developmental progress in pseudotime along PC1 (Supplementary information, Fig. **S5**)  Supplementary information, Table S5
Genes (557): ABCC3, ABI2, ACSM3, ACTG1, ADD3, ADH1C, AFDN, AGAP1, AGPAT2, AGRN, AJUBA, AKAP7, AKAP9, AKR7A3, ALCAM, ALKAL2, ALPK3, AMOTL2, ANAPC13, ANGPTL1, ANKRD1, ANXA13, ANXA2, ANXA3, ANXA4, ANXA8, APCS, APH1B, APP, ARF5, ARHGAP29, ARID5B, ARPC5, ARSJ, ATP1A1, ATP1B1, ATP5MC2, ATP6V0E1, ATP6V1D, ATP6V1G1, ATRAID, ATRX, B3GALT5, B3GNT7, B4GALT5, BAAT, BAD, BANF1, BAZ2B, BBX, BCAM, BCL11A, BCL2L1, BCL7A, BEX3, BEX4, BFAR, BICC1, BLNK, BMF, BMP4, BNIP3L, BRK1, BSDC1, BTF3L4, C1D, C2orf15, CA4, CAMLG, CAPN6, CAPS, CAPZA2, CAV1, CAV2, CAVIN2, CBX6, CCDC12, CCDC186, CCDC198, CCDC24, CCDC9B, CCN1, CCNG1, CCNI, CD151, CD164, CD24, CD59, CD8B, CDC42, CDC42EP1, CDH2, CDH6, CDKL5, CELA3A, CFAP36, CHMP1B, CHMP4C, CHST9, CIAO2A, CIRBP, CLDN10, CLDN4, CLDN6, CLDN7, CLDN9, CNIH1, CNN3, COL18A1, COL9A2, COL9A3, COPS2, COX7A2L, CPM, CREB5, CRIP2, CRP, CRYAB, CSNK1E, CSPP1, CTBP2, CTNNB1, CTNND1, CTNND2, CTSH, CTTNBP2, CTTNBP2NL, CX3CL1, CXCL1, CXCL6, CYS1, CYSTM1, CYTH2, DAB2, DAZAP2, DBN1, DCDC2, DCTN2, DDAH2, DDX17, DDX5, DEFB1, DKK1, DLGAP4, DMKN, DPP4, DPYS, DPYSL3, DRC3, DSEL, DSG2, DST, DSTN, DTNA, DUSP3, DUSP8, DYNLRB1, DYNLT1, DYNLT3, DZIP3, EDF1, EEF2, EFEMP2, EFHC1, EHF, EID1, EIF1B, EIF3E, EIF3G, EIF3H, EIF3K, EIF3L, EIF3M, EIF4A2, ELF1, ELF3, ELOVL2, ENAH, ENSA, ERBB3, ERGIC3, ERICH5, ERLN, ESD, FAM107B, FAM171A1, FAM32A, FARP1, FAT3, FBLIM1, FBXO21, FGD6, FGF9, FGFR2, FGFR3, FIBIN, FILIP1L, FLNA, FLRT3, FNBP1L, FNDC3A, FNIP2, FOS, FRMD4A, FRMD4B, FSTL3, FUNDC2, GABARAPL1, GABARAPL2, GALNT10, GATA6, GCA, GCC2, GCNT4, GLG1, GLIS3, GMNN, GPAM, GPBP1, GPC6, GPRC5B, GPX2, GPX7, GRB7, GSTM4, GTF2I, H1-0, H1-2, H2AC6, H3-3B, HACD2, HDAC7, HEBP1, HIF3A, HIPK2, HMGN3, HNF1B, HNRNPA1, HNRNPA1L2, HNRNPDL, HOOK1, HOOK2, HSP90AB1, HSPB8, HSPG2, ID2, IER3, IFFO2, IFT22, IFT52, IGBP1, IGFALS, IL32, IL6ST, ING4, INSIG2, IQCK, IRF2BP2, IRS2, ISYNA1, ITGAV, ITIH5, JADE1, JAG1, JAM2, JOSD2, JUN, JUNB, KANSL1, KCNIP1, KCNK5, KDF1, KDM5B, KIF12, KIF5C, KIFC3, KLF5, KLF6, KLHL5, KMT2E, LAD1, LAMA5, LAMB2, LAMC2, LAMP2, LAMTOR1, LAYN, LDOC1, LEFTY1, LEPROT, LIMA1, LMCD1, LOXL4, LPAR2, LPAR6, LRP10, LRRC42, LRRC7, LRRN3, LURAP1L, LYPD1, LYPD6B, MACF1, MAFK, MAGI1, MAML2, MAP1B, MAP1LC3A, MAP4, MARCKS, MBNL2, MCAM, MCL1, MEAF6, MEX3A, MFAP2, MFSD6, MKRN1, MLLT3, MMP14, MMP23B, MSI2, MYH9, MYL9, MYRF, N4BP2L2, NAP1L1, NBEAL1, NCAM1, NCF2, NCK2, NDUFA5, NDUFB5, NEDD9, NFIB, NFIC, NFKBIA, NHSL3, NPEPPS, NPM1, NRP1, OARD1, OAZ1, OAZ2, OCIAD2, ODF2L, OPTN, PAQR5, PARVA, PAWR, PBX1, PCBP2, PCDH9, PCNP, PDGFA, PDGFC, PDGFD, PDLIM1, PERP, PFDN5, PFKFB3, PHIP, PHLDA1, PHLDB1, PIGC, PKHD1, PLD1, PLEKHA5, PLEKHB1, PLEKHJ1, PLP2, PLPP2, PNISR, PPA1, PPDPF, PPP1R11, PRKAA2, PROM1, PROX1, PRR13, PRSS22, PRSS23, PRSS35, PSMG2, PTGES3, PTPRF, PTPRK, QKI, RAB11A, RAB13, RAB17, RAB25, RAB3IP, RAB8B, RAB9A, RASAL2, RASSF4, RASSF8, RASSF9, RBM3, RBM7, RBMS3, RBPMS, RGS3, RHOB, RHOC, RHOG, RNF19A, RNF5, RPAIN, RSF1, RSL24D1, RSRC2, RSRP1, RUSC2, S100A14, S100A16, S100A6, SARAF, SAT2, SCGN, SCOC, SCTR, SDC4, SEC11A, SELENOM, SEMA6A, SERINC5, SET, SFRP5, SH3BGRL, SH3BGRL3, SH3YL1, SINHCAF, SLC12A2, SLC22A8, SLC25A3, SLC25A6, SLC40A1, SLC41A2, SLC44A3, SLC4A4, SLC75A1, SLC7A7, SMAD5, SMTN, SNAP25, SNRPN, SNX3, SOD3, SORBS2, SOX4, SOX6, SOX9, SPAG1, SPAG16, SPATS2L, SPIN1, SPIN2B, SPINT1, SPP1, SPRING1, SPTBN1, SRP9, ST13, STAT1, STAT4, STOM, SULT1C4, SUMO1, SUMO2, SVBP, SYNE2, SYNGR1, SYPL1, TAGLN2, TAX1BP3, TCEAL3, TCEAL4, TCF7L2, TCIM, TEAD2, TENM4, TESC, TEX26, TFDP2, TGFBI, TGIF1, TIMP1, TM4SF1, TMC4, TMEM125, TMEM139, TMEM179B, TMEM60, TMEM65, TMEM9B, TMSB10, TMSB4X, TNFAIP8, TNFRSF12A, TNFRSF19, TNFRSF21, TOMM22, TOX3, TPM4, TRAPPC3, TRIM56, TRIP11, TRMT9B, TSPAN12, TSPAN6, TSPO, TTYH1, TUBA1A, TUBB2B, TYRO3, UBC, UBD, UBE2D3, UBE2E3, UBXN1, UCK2, UFC1, UGT2A3, UGT2B15, UNC5CL, VAMP2, VAMP8, VAPA, VASP, VEGFA, VEPH1, VEZT, VGLL4, VIM, VMA22, WHR1, WNK2, WNT2B, WSB1, WWC1, WWTR1, YPEL2, YPEL5, YWHAZ, ZBTB20, ZBTB44, ZFAND6, ZFP36L2, ZKSCAN1, ZNF22, ZNF224, ZNF281, ZNF532, ZNF827, ZSCAN16

Column: 41422_2020_378_MOESM15_ESM.xlsx-Differential_gene-Differentially_expressed_genes_DEGs_of_human_W19_VTN-low_and_VTN-high_hepatocytes
Caption: groups based on the PC2-related gene expression patterns (Fig. 5b, c; Supplementary information, Table **S6**)  Supplementary information, Table S6
Genes (389): A2M, AADAC, ACAA2, ACAT1, ACAT2, ACOT13, ADH1A, ADH5, AFM, AFP, AGT, AGXT, AGXT2, AHSG, AIG1, AKR1A1, AKR1C1, ALB, ALDOB, ALKBH7, AMBP, ANG, ANGPTL3, ANGPTL8, ANXA4, APOA1, APOA2, APOB, APOE, APOH, APOM, ARG1, ARL6IP4, ARPC3, ASGR2, ATOX1, ATP5F1A, ATP5F1B, ATP5F1C, ATP5MC3, ATP5PB, ATP5PD, ATP6V0B, ATP6V0E1, AZGP1, B2M, BCAP31, BDH2, C19orf53, C1D, C3, C4BPB, C8B, CALM2, CCS, CD63, CDO1, CFH, CFHR1, CFI, CFL1, CHMP2A, CIDEB, CISD1, CLIC1, CLU, COMT, COPE, COPS6, COX5A, CPB2, CRYL1, CTSL, CYB5A, CYP3A7, DAD1, DECR1, DHRS7, DNAJC4, DNPH1, DYNLL1, EBP, ECH1, ECHS1, ECI2, EEF1A1, EEF1B2, EEF2, EFNA1, EIF3E, EIF3F, EIF3L, EIF6, EMC3, EMC7, ENO1, ENO3, EPHX1, ERG28, ETFA, ETFB, F10, F2, F5, FABP1, FADS1, FAH, FAM162A, FAM3B, FDFT1, FDPS, FETUB, FGA, FGB, FGG, FGL1, FKBP3, FST, FTH1, FTL, G6PC1, GAMT, GATM, GC, GCHFR, GCSH, GGH, GLYAT, GNG5, GPC3, GPX1, GRHPR, GSN, GSTA1, GSTK1, GSTO1, GSTP1, GUK1, H2AC6, HAL, HBA1, HBA2, HBZ, HLA-A, HLA-C, HMGCL, HMGCS1, HMGCS2, HMGN1, HP, HPD, HPR, HPX, HSD17B10, HSD17B2, HSP90AA1, HSP90B1, HSPA5, HSPB1, IGF2, IGFBP1, ITIH1, ITIH2, ITIH3, KHK, KNG1, KRT18, KRT8, LAPTM4A, LCAT, LDHA, LEAP2, LECT2, LIPC, LMAN2, LSM4, MAGED2, MASP2, MDH1, MDH2, MDK, MESD, MGMT, MGST1, MGST2, MGST3, MIF, MPLKIP, MRPL13, MRPL16, MRPL22, MRPL24, MRPL40, MRPL46, MRPS26, MT-ATP6, MT-CO3, MT-CYB, MT-ND1, MT-ND2, MYL12A, MYL12B, MYL6, NAT8, NDUFA12, NDUFB6, NDUFB8, NDUFB9, NDUFC2, NDUFS2, NDUFV2, NIT2, NR0B2, NSMCE1, ORM1, ORM2, OST4, OTC, PABPC1, PARK7, PDHB, PEBP1, PEMT, PFN1, PHGDH, PHYH, PLG, PLIN2, PON3, PPDPF, PPIB, PPP1R16A, PRAP1, PRDX1, PRDX2, PRDX3, PRDX4, PRDX6, PRG4, PROC, PSMA3, PSMA4, PSMA5, PSMA7, PSMB1, PSMB2, PSMB3, PSMB6, PSME2, PTGR1, RACK1, RAN, RARRES2, REEP5, RPL10, RPL10A, RPL11, RPL12, RPL13, RPL13A, RPL14, RPL15, RPL17, RPL18, RPL18A, RPL19, RPL21, RPL22, RPL23, RPL23A, RPL24, RPL26, RPL27, RPL27A, RPL28, RPL29, RPL3, RPL30, RPL31, RPL32, RPL34, RPL35, RPL35A, RPL36, RPL37, RPL37A, RPL38, RPL39, RPL4, RPL41, RPL5, RPL6, RPL7, RPL7A, RPL8, RPL9, RPLP0, RPLP1, RPLP2, RPN2, RPS10, RPS11, RPS12, RPS13, RPS14, RPS15, RPS15A, RPS16, RPS17, RPS18, RPS19, RPS19BP1, RPS2, RPS20, RPS23, RPS24, RPS25, RPS27, RPS27A, RPS28, RPS29, RPS3, RPS3A, RPS4X, RPS5, RPS6, RPS7, RPS8, RPS9, RPSA, RTN4, SAP18, SCD, SDHB, SEC11C, SERF2, SERPINA11, SERPINA4, SERPINA6, SERPINA7, SERPINC1, SERPINF1, SERPING1, SKP1, SLC22A9, SLC25A6, SLCO1B1, SMIM1, SMIM24, SOD1, SPCS1, SPCS2, SPP2, SSB, SSBP1, SSR4, STEAP1, STOML2, SUCLG1, TALDO1, TCEAL4, TCEAL8, TDO2, TECR, TF, THYN1, TM4SF4, TM4SF5, TMCO1, TMED9, TMEM176A, TMEM176B, TMEM205, TMEM59, TMEM97, TMT1B, TPI1, TPT1, TRIR, TST, TTR, TUBB4B, TXN, UBB, UGT2B4, VPS28, VPS29, VTN, YIF1A

Column: 41422_2020_378_MOESM11_ESM.xlsx-Human-Supplementary_information_Table_S2_Human_and_mouse_cell_type-specific_genes_Related_to_Fig_1d
Caption: cells (Materials and Methods) to identify cell type-specific genes (Fig. 1d; Supplementary information, Table **S2**)  Supplementary information, Table S2
Genes (1217): A1BG, A2M, AADAC, ABCA1, ABCB10, ABCD3, ABCG2, ABI3, ACAA1, ACADSB, ACAT2, ACKR1, ACKR5, ACMSD, ACOX2, ACP5, ACSL1, ACSL4, ACSM2B, ACSM3, ACSS2, ACTA2, ACVRL1, ACY3, ADA2, ADAM33, ADAP2, ADD2, ADGRF5, ADGRG6, ADGRL4, ADH1A, ADH4, ADH6, ADISSP, ADM, AEBP1, AFAP1L1, AFMID, AFP, AGMO, AGR2, AGXT, AHSG, AIG1, AJUBA, AK1, AKAP12, AKAP19, AKAP7, AKR1B10, AKR1C2, AKR1C3, ALAD, ALCAM, ALDH1A2, ALDH1L1, ALDH4A1, ALDH6A1, ALDOA, ALOX12, ALOX15, ALPL, AMDHD1, AMMECR1, AMOTL2, ANGPTL6, ANGPTL8, ANK1, ANK3, ANP32E, ANTXR1, ANXA1, ANXA13, ANXA2, ANXA3, ANXA4, ANXA8, ANXA8L1, AP2S1, APCS, APLNR, APOA1, APOA2, APOB, APOBEC3C, APOC2, APOC3, APOE, APOM, APP, ARG1, ARHGAP9, ARHGEF15, ARL4A, ARL4C, ARPC2, ARPC3, ARPC4, ARPC5, ARRB2, ARV1, ASAH1, ASGR1, ASIC4, ASL, ASPDH, ASPHD1, ASPN, ASS1, ATF3, ATF5, ATP1B1, ATP2A3, ATP5IF1, ATP5MC2, AXL, AZGP1, B2M, BAAT, BANK1, BCL6B, BCO2, BDKRB1, BEX2, BGN, BHMT, BICC1, BICDL1, BID, BIN2, BKGD, BMPER, BNC1, BNC2, BNIP3, BNIP3L, BPGM, BST2, BTC, BTF3, BTG1, C12orf57, C19orf33, C1QA, C1QB, C1QC, C1orf162, C1orf210, C1orf54, C2, C2orf72, C3AR1, C4BPB, C8A, C8B, CA11, CA9, CABP4, CADM1, CALB1, CALCRL, CAMK2N1, CAP1, CAPS, CARD16, CARNS1, CASP1, CAST, CAV2, CAVIN3, CBX1, CCBE1, CCDC198, CCDC24, CCDC3, CCDC80, CCDC85B, CCL14, CCL3, CCL4, CCL4L2, CCL5, CCN1, CCN2, CCR1, CCR6, CD151, CD163, CD163L1, CD200, CD200R1, CD209, CD24, CD248, CD300A, CD302, CD33, CD34, CD36, CD4, CD40, CD44, CD48, CD52, CD5L, CD63, CD68, CD69, CD82, CD84, CD86, CD93, CDC42EP1, CDH1, CDH2, CDH3, CDH5, CDH6, CDIP1, CDON, CEBPA, CERS4, CETP, CFC1, CFHR1, CFI, CFL1, CFP, CHAC2, CHST9, CIDEB, CIRBP, CISD1, CLDN5, CLDN6, CLEC14A, CLEC4M, CLIC1, CLIC3, CMKLR1, CMTM2, CMTM5, CNRIP1, COL11A1, COL14A1, COL21A1, COL27A1, COL2A1, COL4A1, COL4A2, COL5A1, COL5A2, COL6A3, COL9A2, COL9A3, COLEC10, COLEC12, COMMD6, COX7C, COXFA4, CP, CPD, CPE, CPM, CPOX, CPS1, CPVL, CRB2, CREB3L3, CREG1, CRHBP, CRIP1, CRP, CRYAB, CSF1R, CSF3R, CSK, CSPP1, CSRP2, CST3, CTSB, CTSC, CTSD, CTSS, CTSW, CXADR, CXCL12, CXCL3, CXCR4, CYB5A, CYBA, CYBB, CYP19A1, CYP27A1, CYP2W1, CYP4A11, CYP4A22, CYP4F3, CYRIA, CYS1, CYSTM1, CYTH4, CYTL1, CYYR1, DAPP1, DBI, DCDC2, DCN, DCX, DDAH1, DDC, DDIT4, DDT, DEFB1, DES, DGAT2, DHCR24, DHCR7, DHFR, DHRS7, DHRS9, DIO3, DIPK2B, DKK1, DLG2, DMD, DNAAF3, DNAJA4, DNAJC9, DNASE1L3, DNM3, DOCK11, DOCK2, DPYS, DRAM2, DSC3, DSP, DTNA, DUSP5, DUSP9, DYSF, EBI3, EBP, ECHDC2, ECI2, ECRG4, EEF1A1, EEF1E1, EFEMP1, EFNB3, EGFL7, EGR1, EHD3, EHF, EHHADH, EIF1, EIF1AY, ELF1, ELF3, ELK3, ELN, ELOVL2, EMCN, EMP2, ENG, ENTPD2, EPB41L2, EPB41L3, EPB42, EPCIP, EPHX1, EPHX2, EPO, EPOR, ERICH5, ERLN, ERRFI1, ESAM, ESPN, ETFB, ETS1, EVI2B, EVL, EZR, F12, F13A1, F2R, F5, F7, F8, FABP1, FABP3, FABP5, FADS1, FADS2, FAH, FAM167B, FAM178B, FAM3B, FARP1, FASN, FAU, FBP1, FCER1A, FCGR3A, FCGRT, FCHO1, FCN2, FCN3, FDFT1, FDPS, FECH, FEN1, FERMT2, FERMT3, FETUB, FGD2, FGF23, FGF9, FGFR3, FGL2, FIBIN, FKBP11, FLI1, FLRT2, FLRT3, FLT1, FLT4, FMO1, FMO5, FOLR2, FOS, FOXA3, FPR1, FPR3, FRAS1, FREM2, FST, FSTL1, FSTL3, FTCD, FUCA1, FUOM, FXYD6, FXYD7, FZD4, G0S2, GALK1, GALNT9, GALT, GAMT, GAPDH, GAPT, GAR1, GAS2, GASK1A, GASK1B, GATA1, GATA2, GATA6, GCAT, GCHFR, GCNT4, GCSH, GFI1B, GFRA2, GGCX, GGT5, GIMAP1, GINS2, GJA1, GLDC, GLIPR1, GLIS3, GLUD1, GLUL, GLYATL1, GLYCTK, GMNN, GNG11, GOLT1A, GOT2, GP1BA, GP6, GP9, GPBAR1, GPM6A, GPNMB, GPR137B, GPR183, GPR34, GPR65, GPX2, GPX3, GRN, GSN, GSTA1, GSTA2, GUCY1A1, GYPE, H1-0, H2AC6, H3-3A, HABP2, HACD4, HAL, HAMP, HAND2, HAPLN1, HAVCR2, HBD, HBE1, HBQ1, HBZ, HCK, HCLS1, HEBP1, HGD, HGF, HGFAC, HINT1, HJV, HLA-B, HLA-C, HLA-DMA, HLA-DMB, HLA-DPA1, HLA-DPB1, HLA-DQA1, HLA-DQB1, HLA-DRB1, HMBS, HMGA1, HMGA2, HMGB1, HMGCR, HMGCS1, HMGN3, HMGN5, HMOX1, HNF1B, HNF4A, HOGA1, HOOK1, HP, HPD, HPGDS, HPSE, HRH2, HS3ST3B1, HSD17B11, HSD17B7, HSP90AA1, HSPB2, HSPB7, HSPD1, HSPG2, HYAL1, HYAL2, ICAM4, ID1, ID2, IDH1, IDI1, IER3, IFI27, IFI30, IFI44L, IFIT3, IFITM2, IFT74, IGDCC3, IGF2, IGFBP1, IGFBP4, IGFBP7, IGLL1, IGSF1, IGSF6, IL10RA, IL18, IL32, IL33, IL40, INKA1, INSIG1, IQGAP1, IRF8, ISG15, ISL1, ISYNA1, ITGA2B, ITGA3, ITGA4, ITIH1, ITIH3, ITLN1, ITM2A, ITM2B, ITM2C, JCHAIN, KANK3, KCNAB1, KCNH2, KCNK6, KCTD12, KDR, KHK, KIF12, KIFC3, KLB, KLF1, KLK10, KLK11, KLK5, KNG1, KRT19, KRT6C, LAD1, LAMA5, LAPTM4A, LAT, LCAT, LCN2, LCP1, LCP2, LDB2, LDHB, LDOC1, LECT2, LEFTY1, LGALS3BP, LGALS9, LGMN, LHX2, LHX9, LIFR, LILRB1, LILRB2, LILRB4, LILRB5, LIMCH1, LIMD2, LIPA, LITAF, LLGL2, LMCD1, LMO2, LOXL4, LPAR6, LRAT, LRR1, LRRC17, LRRC25, LRRN3, LSP1, LSS, LUM, LXN, LY6E, LY6G6F, LY6H, LY86, LY96, MACROH2A2, MAFB, MAN1C1, MAOB, MARCHF1, MARCKS, MARCO, MARVELD2, MASP1, MASP2, MAT1A, MATK, MBL2, MBNL3, MBOAT2, MCM4, MCM7, MCOLN1, MDFI, MDK, MED12L, MEF2C, MEIS3, METAP2, MEX3A, MFNG, MGLL, MGP, MGST1, MGST2, MGST3, MIF, MINPP1, MLC1, MLLT11, MLLT3, MLXIPL, MMAB, MMEL1, MMRN1, MMRN2, MN1, MPEG1, MPIG6B, MPO, MRC1, MRPL2, MS4A4A, MS4A6A, MS4A7, MSLN, MSMO1, MSR1, MSRB1, MST1, MT-CO1, MT-CO3, MT-CYB, MT-ND1, MT-ND2, MT-ND4L, MT1G, MT1H, MT1M, MT2A, MTTP, MVD, MX1, MYC, MYCT1, MYL6, MYL7, MYO10, MYO1F, MYRF, NAA38, NABP1, NADK2, NAIP, NAP1L1, NARF, NAT8, NCAM1, NCF2, NCF4, NCKAP1L, NDST3, NDUFA11, NDUFA13, NDUFS5, NEDD9, NEO1, NFIB, NGFR, NHERF2, NHSL3, NID1, NID2, NINJ1, NIPSNAP1, NKG7, NMNAT3, NNAT, NOS3, NOSTRIN, NOTCH4, NPC2, NPDC1, NPL, NPNT, NPR1, NPY, NR1H3, NR1H4, NR2F2, NR4A1, NRGN, NRN1, NRP2, NSG1, NSMCE2, NT5E, NTS, NUPR1, NUSAP1, OAZ1, ODC1, OGN, OIT3, OLFML1, OLFML3, OLR1, ONECUT2, ORM1, ORM2, OSTF1, P2RX1, P2RY13, PAICS, PAPPA, PAQR9, PARVG, PATJ, PAWR, PBLD, PCDH17, PCDH18, PCDH9, PCLAF, PCNA, PCOLCE, PCSK9, PCYT2, PDE2A, PDGFC, PDGFRA, PDGFRB, PDK4, PDLIM1, PDPN, PDZK1IP1, PECAM1, PECR, PEG10, PEG3, PELO, PF4, PFN2, PGA5, PGM1, PHPT1, PHYH, PIK3C2G, PILRA, PITX2, PKHD1, PKLR, PKM, PLA2G12B, PLA2G15, PLA2G2A, PLA2G7, PLAAT3, PLAC9, PLD3, PLD4, PLEK, PLEKHB1, PLG, PLGLB1, PLK2, PLLP, PLPP3, PLTP, PLVAP, PLXNB1, PMP22, PNMT, PODXL, POLR2L, PON1, PON3, POR, POSTN, PPBP, PPP1R16A, PPP1R18, PPT1, PRAM1, PRAP1, PRCP, PRKAA2, PRKCB, PROC, PROCR, PRODH2, PROM1, PRR15L, PSAP, PSAT1, PSMB9, PSTPIP2, PTGDS, PTGIS, PTH1R, PTMA, PTPN6, PTPN7, PTPRB, PTPRC, PTPRJ, PTPRK, PTTG1, PVALB, PYCARD, RAB17, RAB20, RAB25, RAB27B, RAB32, RAB33A, RAD23A, RAMP2, RAMP3, RAN, RASGRP2, RASGRP3, RASSF7, RBMS3, RBP2, RBP4, RBP5, RBP7, REC8, REEP1, REEP6, REXO2, RFC4, RGMA, RGN, RGS1, RGS18, RGS19, RGS5, RHCE, RHD, RHOB, RHOBTB3, RIDA, RILPL2, RNASET2, RNF128, ROBO2, ROBO4, ROM1, RPL11, RPL12, RPL13A, RPL14, RPL15, RPL18A, RPL19, RPL21, RPL22, RPL29, RPL36A, RPL4, RPL6, RPL7, RPL7A, RPL8, RPLP0, RPRM, RPS12, RPS27A, RPS3A, RPS5, RPS6, RPS6KA3, RPS9, RPSA, RRBP1, RSRP1, RUNX1T1, RXRG, RYR2, S100A11, S100A14, S100A16, S100A6, S100A9, S100B, S1PR1, SAMHD1, SAMSN1, SARAF, SAT1, SC5D, SCD, SCG5, SCGN, SCIMP, SCML1, SCN1B, SDC1, SDC2, SDC3, SDC4, SEC11C, SELENBP1, SELL, SELP, SEMA3B, SEMA3D, SEMA5A, SEMA6D, SEPTIN4, SEPTIN6, SERINC2, SERINC5, SERPINA10, SERPINA11, SERPINA6, SERPINA7, SERPINB1, SERPINC1, SERPIND1, SERPING1, SEZ6L2, SFRP1, SFRP5, SFTPD, SGCD, SGIP1, SGK1, SH3YL1, SHC1, SHE, SHROOM3, SIGLEC1, SIGLEC7, SIGLEC9, SIGMAR1, SLA, SLC12A2, SLC13A5, SLC15A3, SLC17A2, SLC17A4, SLC22A7, SLC22A9, SLC25A13, SLC25A21, SLC25A39, SLC25A6, SLC27A3, SLC2A2, SLC2A3, SLC34A2, SLC37A1, SLC37A2, SLC38A3, SLC38A4, SLC38A5, SLC39A14, SLC39A5, SLC40A1, SLC43A3, SLC44A3, SLC4A1, SLC4A4, SLC67A1, SLC7A2, SLC7A4, SLC7A7, SLC7A8, SLCO2B1, SLITRK6, SLPI, SMARCA1, SMCO4, SMIM1, SMIM14, SMIM24, SMOX, SMPD3, SMPDL3A, SNAP25, SNCG, SNRK, SNRPB, SNRPE, SNRPF, SNRPN, SNTB1, SORBS2, SOX11, SOX7, SOX9, SPATS2L, SPIC, SPINK2, SPOCK1, SPOCK2, SPP1, SPP2, SPRY1, SPRYD4, SPTA1, SPTLC3, SPX, SQLE, SRI, SRSF7, SSTR2, STAB1, STAB2, STAT1, STEAP1, STEAP4, STMN2, STOX2, SUCNR1, SULF1, SULT1C4, SULT1E1, SULT2A1, SVIL, SYNGR1, SYT1, TAF9, TAGLN, TAGLN2, TAOK3, TASL, TBXAS1, TCEA3, TCEAL2, TCF21, TCIM, TCN2, TDO2, TEK, TEKT3, TF, TFRC, TGFB3, TGFBI, TGFBR2, TGIF1, TGM1, THSD4, TIAM1, TIE1, TIMD4, TIMP1, TIMP3, TK1, TM4SF1, TM4SF18, TM4SF4, TM4SF5, TM7SF2, TMA7, TMCC2, TMEM139, TMEM14B, TMEM14C, TMEM150A, TMEM176A, TMEM176B, TMEM190, TMEM220, TMEM255B, TMEM258, TMEM40, TMEM82, TMEM97, TMIGD3, TMSB15A, TMT1A, TNFRSF12A, TNFRSF1B, TNNI3, TNNT2, TOB1, TP53I11, TPP1, TPT1, TRAF3IP3, TREML1, TRPM4, TSPAN17, TSPAN6, TSPAN7, TSPO2, TST, TSTD1, TTC39C, TTYH1, TUBA1A, TUBA1B, TUBB2B, TUBG1, TYROBP, UBAC1, UBD, UCHL1, UCP2, UGT2A3, UGT2B10, UGT2B15, UNC13D, UPK3B, UROS, VAMP5, VCAM1, VCAN, VEPH1, VSIG4, VSNL1, WAS, WASF1, WDR4, WNK2, WNT2B, WT1, WWP1, XAF1, XBP1, ZBTB20, ZBTB7C
